Paper: PMC3377013
Gene lists read by software from the paper's tables and supplementary files (Rummagene). Names were converted to human gene symbols, whatever the organism studied; row order is not kept.

Column: v1.xml-Table_2-Fuel
Genes (5): MCEE, AQP1, PRB1, BGLAP, QPCT
